Gene lists read by software from the paper's tables and supplementary files (Rummagene). Names were converted to human gene symbols, whatever the organism studied; row order is not kept.

Genes (6): IL17A, SERPINB3, IL4, TWIST1, IL6, IL10
Column: animals-12-00065.nxml--Traits
Caption: (Spearman) with mastitis indicator traits in JAK2, STAT5A, and CD4 genes are shown in **Table 3**  Spearman’s correlation of DNA methylation levels with mastitis-related traits in JAK2, STAT5A, and CD4 genesSCCp valueSCSStatusIL-4IL-6IL-10IL-17TNF-αIFN-γ

Paper: PMC8749870
